Paper: PMC5967331
Source: Rummagene, which extracts columns of genes from supplementary tables. Genes are given as human symbols even where the study used another organism, and not in the table's order.

Column: 41467_2018_4384_MOESM5_ESM.xlsx-Sup_data2_revised_txt-Gene
Caption: associated with RA/chemotherapy resistance, we performed whole-exome sequencing of diagnosis and relapse pairs from **2**  Supplementary Data 2
Genes (30): ASXL1 BRAF CDK12 DCTN1 DNAH9 ETV6 FLT3 H3-3A HYDIN KDM6A KIT KMT2C KRAS MAP2K1 MED12 MYB MYC NIN NRAS NSD1 NSD2 NT5C2 PDGFRA RARA RUNX1 SALL4 STK11 TET2 TFE3 WT1

Column: 41467_2018_4384_MOESM4_ESM.xlsx-Sup_data1_with_CCF_txt-Gene
Caption: the French Swiss Belgian APL group (GTLAP) trials. Complete remission samples were available for **1**  Supplementary Data 1
Genes (337): A2ML1 AADACL3 ABCA9 ABCF3 ABLIM1 ACP7 ACSBG2 ACTN2 ACTN3 ADAM21 ADAMTS3 ADAMTS6 ADGRL1 ADRB1 AGBL1 AGBL5 AHDC1 AHNAK2 AKAP3 AMER2 ANGPTL6 ARFGEF1 ARFGEF3 ARHGEF10L ARHGEF9 ASXL1 ATG7 ATG9B ATP13A4 ATP1B4 ATP7A ATP8B1 ATRNL1 AUTS2 BCAR1 BPIFA1 BRAF C21orf58 C2CD4C CAMK2D CAPN9 CARF CATSPERE CC2D2A CD83 CDK12 CDS1 CEP135 CFAP46 CFAP65 CFH CHL1 CHRDL1 CHST8 CILP2 CKAP4 CLCA2 CLK2 CNGA1 COIL COL11A1 COL9A1 CTU2 CUBN DCTN1 DDX3X DNAH9 DNTT DPF2 DPP6 DRD4 DSEL DTNA EBI3 EDAR EFCAB13 EMSY ENPP1 ENTREP2 ENTREP3 EPAS1 EPHA8 EPHB3 EPRS1 ERBB4 ETFDH ETV6 FAM186A FANCB FAT2 FAT3 FBN3 FCRL5 FGD3 FHL1 FKBP10 FLT3 FMNL1 FN1 FOXC1 FOXF2 FTCD GAB4 GALR3 GLIS2 GOLGA2 GPRC5D GRIN2C GRM6 GUCY2F GULP1 H1-2 H3-3A HDAC3 HDAC5 HIVEP3 HK3 HLX HMCN1 HOXA6 HPRT1 HR HSPBP1 HYDIN IGF2BP2 IGSF3 INF2 IRF2BPL ITGA2B ITGB5 ITPKB KCNA4 KCNH8 KCNQ3 KCNV1 KDM6A KERA KIAA1549L KIAA1671 KIF20B KIFAP3 KIT KLHDC7A KMT2C KRAS KRT10 KRT33A KRT79 KRT80 KRTAP13-2 KRTAP19-3 KRTAP4-7 KRTAP9-4 LOXHD1 LRBA LRRC10B LRRFIP1 LTBP1 LYPLAL1 MACF1 MADD MAFA MAP2K7 MAPK15 MAPRE2 MARK2 MAU2 MED12 MEOX2 METTL2B MFSD12 MIDEAS MME MOCS1 MORC4 MPDZ MPO MRC2 MSR1 MTCH2 MUC16 MYB MYC MYO10 MYO18B MYOF MYT1L NAMPT NAV3 NCKAP5 NEXMIF NIN NKAPD1 NPAS3 NRAS NRXN2 NSD1 NSD2 NSUN7 NT5C2 NUGGC NWD2 OGFOD2 OR10G7 OR10G8 OR10G9 OR12D3 OR1S2 OR4X1 OR6Y1 OSBP OSBPL1A OTOF PABPC1L PABPC4L PADI6 PBX4 PCARE PCGF3 PCLO PCMT1 PDE3A PDGFRA PDZD4 PHF2 PHLPP2 PIGT PIK3AP1 PIK3C2A PIK3C2G PKD2L1 PLA2G3 PLD2 PODXL2 POU2AF2 PPA2 PPARGC1B PRDM14 PRDM15 PSME4 PTF1A PTPN14 PTPRJ PTPRT RAB3GAP2 RALGAPB RAPGEF5 RARA RFPL2 RICTOR RING1 RNF10 ROR2 RPS26 RRM2B RUNX1 RUNX2 SALL4 SCAF11 SCP2 SCRIB SCUBE2 SEMA5A SERPINB3 SETD1B SGCZ SHROOM4 SIPA1L3 SLC10A6 SLC12A2 SLC25A23 SLC6A4 SMYD3 SOX3 SPA17 SPINK5 SPRY1 SPSB1 SRRD ST3GAL2 STAG1 STAM2 STK11 SYNGAP1 TACC2 TAMALIN TET2 TFAP2B TFE3 TICAM1 TIPE3 TJP3 TMCO5A TMEM120A TMEM132C TMEM163 TMEM200A TMEM39A TMEM45B TMPRSS7 TMTC1 TMUB1 TNFRSF10B TOX3 TREH TRMT6 TRPV4 TRUB2 TSR1 TUB TUBG2 TULP1 UMODL1 UNC13A USH2A USP20 VIT VPS13B WDR45B WDR87 WNK3 WT1 WWC1 YEATS2 ZDHHC11 ZFAT ZHX2 ZIC3 ZNF25 ZNF496 ZNF532 ZNF608 ZNF677 ZNF697 ZNF768 ZSCAN29 ZXDC
